Gene lists read by software from the paper's tables and supplementary files (Rummagene). Names were converted to human gene symbols, whatever the organism studied; row order is not kept.

Genes (5): AMH, BRD2, PLOD1, PRL, TBXT
Column: 12905_2023_Article_2406.nxml--Parameter
Caption: The demographic characteristics are summarized in Table **1**  Baseline characteristics of the study populationAgeBMIAMHFSHLHE2PRLT

Paper: PMC10170813
